Paper: PMC11481393
Gene lists read by software from the paper's tables and supplementary files (Rummagene). Names were converted to human gene symbols, whatever the organism studied; row order is not kept.

Column: 12864_2024_Article_10827.nxml-Table_1-Gene_Name
Genes (8): IGFBP1, LRP8, RPL7, LDLR, PRL, TREM2, CLU, VLDLR
